Paper: PMC4085738
Source: Rummagene, which extracts columns of genes from supplementary tables. Genes are given as human symbols even where the study used another organism, and not in the table's order.

Column: v1.xml-Table_3-Gene
Genes (90): DDX17, PDXK, UGGT1, HSP90AA1, GPI, TPI1, TAGLN2, AHNAK, SAP18, FBP1, ALDOA, HSP90AB1, GRN, DLD, SYNCRIP, VCP, DPY30, ACTR1A, ACO2, HSPA5, HSPB1, NME2, STMN1, NUCLEOLIN, H1-3, SRSF3, YBX3, SF3A1, HNRNPK, SSB, DIABLO, OSGIN1, PRDX2, AK2, ACTN1, EFTUD2, PPL, UBA1, EIF5A, TAF15, CALR, G3BP1, ENO1, GSN, DDTL, ACAD9, ISOC1, SRSF1, PDIA4, MCCC2, SPTBN1, FLNB, SVEP1, YWHAZ, APEX1, GAPDH, SRSF6, HNRNPA1, P4HB, HSP90B1, ACTN4, TXN, FUS, SLIRP, DSP, HNRNPA2B1, EZR, HSPA9, PTBP1, ACTA1, U2AF1, RALY, PKM, SUMO2, NOLC1, H1-10, ALDH7A1, HADH, JUP, H1-4, C1QBP, YWHAB, HSPA8, HNRNPD, FLNA, RAD23B, TRAP1, PSAP, CTSD, GRB2
